Paper: PMC11681619
Gene lists read by software from the paper's tables and supplementary files (Rummagene). Names were converted to human gene symbols, whatever the organism studied; row order is not kept.

Column: Table1.xlsx-Annotation_of_DNA_methylation-UCSC_RefGene_Name
Genes (293): GPC5 COQ8A FAT2 NEIL3 SLC25A22 ZCCHC14 PAX9 KCNB2 NSD2 SOX17 ZNF423 CRIM1 BCAT1 RTN4RL2 TIMP2 CCDC102A PRLHR TGFB1 PAX6 GAS7 NECAB1 KCTD19 RAB27A PKNOX2 CLRN3 GPR78 ZYG11A TBCD QRFPR DTX1 LMTK2 OSR1 CAVIN3 APCDD1L FGFBP1 COL16A1 ARF6 NKX2-2 TBX15 SLC7A14 OPA3 HDAC4 TMPRSS6 WDFY2 IL36R TNXB RSPO2 GPSM1 RASA3 ANKS4B IRF6 SORL1 KLHL35 BCAN CCL28 MAML3 DNMBP MAGI2 FOXG1 HLX HTR6 ERC2 F5 TFAP2B SCGN SNTG1 ATP1B2 LRRN1 CECR2 AHNAK2 ADAMTS15 SORD CCSER1 FRMD4A PPM1E RGS6 NAV1 ADAMTS8 IL20 SWSAP1 CDC42BPB LBX1 CKB ZBTB9 GPR68 INTS1 PNPO IL18 NOS1 VWF PROX1 SKOR1 ABTB3 TLCD5 GABRR2 ZIK1 USP6NL STING1 SLC1A2 SPATA18 TRIM59 NFIL3 MAP9 ZC3H12A CPLX2 PRRT1 GNG12 IL17D CAMTA1 ETV5 GCSAML RBM47 SLX4IP ASPSCR1 VAX2 PDGFRA ZNF490 ETV6 RTF1 MTHFD1L PRSS36 ZFPM2 PDXK BICC1 IRX4 IRAK2 STXBP5L FNDC3B GPR176 ARF4 APOL6 ATP13A4 PINK1 C1QL2 FZD1 IER2 NPFFR1 BARHL2 HIVEP2 ITGB5 IRX1 SPINK7 RIN1 ZNF875 ZIC1 SPMIP5 BIN3 HOXD12 FOSL2 TYK2 TRIM26 LAMC3 ARID3B PTPRN RGMA KCNS2 OAS3 SLC18A2 TLR6 LHX2 COQ3 MECOM AKR1E2 HEXB CSRNP1 SAMD10 TBC1D16 SOWAHA GNG7 MAMDC2 KCNN2 KDM4B CNTNAP2 XYLT1 EPS8 PDZRN3 COL1A1 ASAP1 MAP2K1 ARHGAP22 COXFA4L2 KCNK3 ITGAX FRMD4B PFKP SOX1 TIMM23 SOAT2 H1-8 FOXJ2 TMEM175 LVRN ARHGDIB CHCHD6 CCDC149 WFDC1 TRIM58 SLC22A3 PTN KLF14 ULK4 SLC43A2 FOXE1 NKAPL TIPE2 TMEM140 B3GNT9 ITGA5 KCNJ5 GRID2 RNASE7 ATP6V0A2 ITGAE KCNA6 PRTFDC1 DDX23 LMTK3 COL6A1 GAPVD1 MGP SLC22A16 LDLRAP1 ZMIZ1 MFSD2B SGMS1 EHBP1L1 LDLRAD3 MMP7 COL18A1 UTRN SULT4A1 ZNF425 TP73 ELAPOR1 ADGRD2 NMT1 FTO SAMD12 PCMTD1 LY96 FBLL1 NOL4 CRAMP1 FAM91A1 EMP1 ABHD5 EBF4 TSHZ2 KLB ATP12A FAM163A CD274 STK32C PDE1C DHX32 IGSF21 ZBTB17 ELOVL2 SIGLEC1 GRAP2 TMEM243 SLC45A4 RAB40C PNOC NTN4 TRIM15 MACF1 ZNF518B JAM3 COX10 CACNA2D3 MINDY4 TTYH3 NNMT UTP11 SOX8 CDKAL1 UNC5B CHST11 ZNF335 DOCK4 PIGK S100A2 PRORP EDAR UNC5C POLR2D SCRT2 CLMP HOXA9 BLK RSPH3 SPRED3

Column: Table8.xlsx-Cor_LAA_CvS-source
Genes (26): DNMT3A EHMT2 RBBP5 KDM5B MECP2 KDM2A KAT6B KMT2B EHMT1 ING4 JADE2 ATF7IP KAT6A KAT2B MEAF6 MBD1 RESF1 MORC2 PPHLN1 PHF20 EP300 MCRS1 CACNA1C KANSL1 BRCA2 L3MBTL3

Column: Table8.xlsx-Cor_LAA_CvS-target
Genes (27): PPHLN1 RESF1 KDM5B ING4 EHMT1 MBD1 MCRS1 L3MBTL3 EP300 OGT RBBP5 DNMT3A JADE2 MORC2 KDM2A KMT2B CACNA1C PHF20 KANSL1 KAT6A MECP2 SETDB2 KAT2B EHMT2 KAT6B TET1 MEAF6

Column: Table8.xlsx-Cor_RAA_CvS-source
Genes (24): KMT2B BAZ2A RBBP5 MEAF6 PPHLN1 MBD1 KDM5B JADE2 KANSL1 KAT8 MCRS1 MECP2 KANSL2 KDM1A BRPF1 KAT2B CACNA1C ATF7IP2 KAT6A JADE1 ING5 KANSL3 EHMT1 KAT2A

Column: Table8.xlsx-Cor_RAA_CvS-target
Genes (25): BAZ2A JADE2 RESF1 MEAF6 MBD1 KAT6A KAT2A RBBP5 MECP2 ING5 KDM1A KDM5B EHMT1 JADE1 KANSL3 KAT8 PPHLN1 KDM2B KANSL2 CACNA1C NELFE MORC2 DYRK1A KMT2B MCRS1

Column: Table8.xlsx-Cor_cmLAA_CvS-source
Genes (27): MORC2 MECP2 DNMT3A JADE1 KANSL1 KAT2B KANSL3 KDM2A BAZ2A BRPF1 JADE2 OGT KMT2B KAT6B PPHLN1 ING5 CACNA1C KAT8 EP300 MCM3AP KDM5B KAT6A ATF7IP KDM2B EHMT1 RESF1 BRPF3

Column: Table8.xlsx-Cor_cmLAA_CvS-target
Genes (28): EP300 ING5 KANSL3 KDM5B KAT8 EHMT1 MCM3AP JADE1 KDM2B SETDB1 OGT SMARCA5 PPHLN1 MECP2 KAT6A BRPF3 KDM2A CACNA1C RESF1 TASOR BAZ2A KANSL1 KMT2B DNMT3A KAT6B JADE2 MORC2 KAT2B

Column: Table8.xlsx-Cor_cmRAA_CvS-source
Genes (29): SETD1B KANSL1 MECP2 RESF1 EP300 JADE2 PHF20 ING5 KAT2B KDM5A OGT CACNA1C KAT2A KDM2A JADE1 KAT6B BRPF3 MORC2 SETDB2 DYRK1A KAT7 EHMT1 SMARCA5 KDM1A ATF7IP RBBP5 MEAF6 KDM5B KAT6A

Column: Table8.xlsx-Cor_cmRAA_CvS-target
Genes (28): RESF1 KAT6A MORC2 JADE1 KDM2A EHMT1 EP300 ING5 JADE2 KDM1A MEAF6 KDM5A MECP2 KANSL1 DYRK1A RBBP5 KAT2A KDM5B PHF20 SETDB2 OGT KAT6B SMARCA5 SETD1B KAT2B KAT7 CACNA1C WDR5B
